Paper: PMC8831658
Source: Rummagene, which extracts columns of genes from supplementary tables. Genes are given as human symbols even where the study used another organism, and not in the table's order.

Column: 41419_2022_4590_MOESM1_ESM.docx-1-Gene_name
Caption: Biotech. Real-time PCR was performed using the AceQ qPCR SYBR Green Master Mix Kit (Q5**1**)  Supplementary Figure legends and tables
Genes (13): E2F2, KAT2B, LEF1, POU2F2, RFX1, SP1, SRF, TBP, TFAP2A, TP53, WT1, YAP1, ZEB1

Column: 41419_2022_4590_MOESM1_ESM.docx-2-Gene_name
Caption: Biotech. Real-time PCR was performed using the AceQ qPCR SYBR Green Master Mix Kit (Q5**1**)  Supplementary Figure legends and tables
Genes (6): ATM, BRCA1, MRE11, ROCK2, YAP1, ZEB1

Column: 41419_2022_4590_MOESM1_ESM.docx-3-Gene_name
Caption: Biotech. Real-time PCR was performed using the AceQ qPCR SYBR Green Master Mix Kit (Q5**1**)  Supplementary Figure legends and tables
Genes (6): ATM, BRCA1, MRE11, RAD51, ROCK2, YAP1
